Gene lists read by software from the paper's tables and supplementary files (Rummagene). Names were converted to human gene symbols, whatever the organism studied; row order is not kept.

Genes (60): ABCD1, ALPL, ARAF, ARHGDIA, ARRB2, BCAM, CARM1, CCDC120, CNTFR, CSNK1G2, CTBP1, DDR1, DLX3, EGR2, EPHB4, EVI5L, FBRS, FBXL16, FBXL19, FLOT2, FOXP4, GTPBP3, IRAK1, ITGB4, ITM2C, JUNB, JUP, KIAA2013, KIF24, LHX5, MAB21L1, MAP2K7, MAP3K11, MARK4, MINK1, NACC1, NALF2, NCOR2, NME4, NSD1, OBSL1, PAK4, PCDH1, PNPLA6, RBPMS, RERE, RPS6KA4, SCRIB, SIX5, SLC25A23, SLC7A8, SORBS3, TAFA5, TIGD5, TMEM109, TRIM11, TUBG1, VASN, VAT1, VRTN
Column: 41598_2021_2454_MOESM2_ESM.xlsx-PA1_mRNA-miR_interaction_Fig_3H-mRNA
Caption: Supplementary Tables

Genes (1679): A3GALT2, A4GNT, AANAT, ABCA4, ABCB5, ABCC3, ABCG8, ABHD12B, ABI3, ABO, ACADVL, ACCS, ACER2, ACHE, ACOT12, ACP3, ACP7, ACRBP, ACSL4, ACVR1C, ACY3, ADAM23, ADAM29, ADAMTS8, ADAMTSL2, ADCY2, ADCY8, ADD3, ADGRF5, ADGRG1, ADGRG3, ADGRG5, ADRA1B, ADRA2B, ADRB1, AEBP1, AFAP1L2, AFF3, AFP, AGAP9, AGBL1, AGBL4, AGFG2, AGR2, AGRP, AGXT2, AHCTF1, AHNAK, AHR, AHSG, AJAP1, AKNAD1, AKR1C1, AKR1C4, AKR7A3, ALAS2, ALDH1A3, ALDH3B1, ALDH3B2, ALOX15B, ALOX5, ALOXE3, ALPK2, ALPK3, ALPP, ALX4, AMBN, AMBP, AMER2, AMHR2, AMPH, ANGPTL5, ANKEF1, ANKFN1, ANKRD2, ANKRD28, ANKRD29, ANKRD30A, ANKRD61, ANKRD65, ANKUB1, ANLN, ANOS1, ANPEP, ANXA2, ANXA2R, ANXA3, ANXA8, AOC1, APOC2, APOC4, APOD, AQP1, AQP5, AQP8, AQP9, ARAP2, ARC, AREG, ARFGEF3, ARHGAP18, ARHGAP24, ARHGAP29, ARHGAP31, ARHGAP36, ARHGEF5, ARL13A, ARL5C, ARL9, ASB2, ASCL3, ASCL5, ASPN, ASTL, ASTN1, ATAD2, ATF3, ATG4A, ATP10B, ATP13A4, ATP1A2, ATP2B1, ATP4A, ATP6V0A4, ATP6V1D, ATXN3L, AVPR2, AZGP1, B3GALT2, BAALC, BAAT, BAMBI, BANK1, BARHL1, BARX2, BASP1, BATF, BCAM, BCAN, BCL11B, BCL2L14, BEX2, BGN, BHLHE40, BIN2, BLACAT1, BLM, BLNK, BLVRB, BMP15, BMP5, BMS1, BOLA3, BRDT, BRINP1, BRIP1, BST1, BTAF1, BTG2, C10orf71, C10orf90, C11orf96, C14orf39, C16orf89, C19orf33, C1QB, C1QTNF5, C1orf115, C1orf116, C1orf53, C20orf203, C20orf204, C22orf23, C2CD4A, C3orf80, C5AR2, C6orf118, C6orf163, C7, C7orf57, C9orf50, CA10, CA7, CACHD1, CACNB4, CADM1, CADPS, CALB2, CALCA, CALCB, CALCR, CALHM1, CALML5, CAPN8, CAPN9, CASS4, CATSPER1, CATSPERQ, CAVIN4, CBLN4, CBR3, CBY3, CCAR1, CCBE1, CCDC122, CCDC14, CCDC141, CCDC146, CCDC160, CCDC166, CCDC188, CCDC33, CCDC80, CCDC82, CCDC9B, CCIN, CCL17, CCL2, CCL28, CCL5, CCN1, CCN6, CCNJL, CCR6, CCR7, CCRL2, CD14, CD163L1, CD180, CD24, CD300LF, CD38, CD3E, CD6, CD68, CD72, CD74, CD79A, CD79B, CD8B, CDA, CDC5L, CDC7, CDH13, CDH2, CDH5, CDH9, CDHR1, CDHR3, CDHR4, CDK5R2, CDKN1A, CDRT15, CELA1, CELA3A, CEP162, CEP192, CER1, CFAP100, CFAP144, CFAP45, CFAP47, CFAP54, CFAP91, CFAP96, CFB, CFI, CGAS, CGB1, CGB3, CGB5, CGB8, CHAT, CHFR, CHGA, CHI3L1, CHI3L2, CHRDL1, CHRDL2, CHRM3, CHRM4, CHRNA2, CHRNA7, CHRNA9, CHRNG, CHST1, CHST15, CHST2, CHST4, CHST8, CIDEA, CIDEC, CIMIP5, CIROZ, CKAP5, CLDN17, CLDN18, CLDN19, CLDN2, CLDN20, CLDN3, CLDN8, CLDN9, CLEC18A, CLEC4C, CLEC6A, CLIC5, CLSPN, CMKLR2, CMYA5, CNGA4, CNRIP1, CNTF, CNTN4, CNTN6, CNTNAP4, CNTRL, COL10A1, COL11A1, COL11A2, COL14A1, COL17A1, COL20A1, COL21A1, COL24A1, COL28A1, COL4A1, COMMD6, COPZ2, COX6A1, COX6C, COX7B2, COX7C, COXFA4, CPA4, CPAP, CPB1, CPT1A, CR1, CRABP1, CREB3L3, CREB5, CREG2, CRHBP, CRLF2, CRX, CRYBA1, CSF1R, CSMD2, CSRP3, CST4, CST7, CT45A2, CTAGE4, CTHRC1, CTNND2, CTSL, CUX2, CXCL10, CXCL12, CXCL13, CXCL14, CXCL2, CXCL5, CXCL9, CXCR2, CXCR4, CXCR5, CYB5A, CYBB, CYGB, CYP11A1, CYP19A1, CYP24A1, CYP27C1, CYP2B6, CYP2C9, CYP2D7, CYP2F1, CYP3A4, CYP4F11, CYP4F2, CYP4F3, CYP7B1, CYRIA, DAAM2, DAO, DAPK1, DAW1, DCC, DCHS2, DCX, DDIAS, DDO, DDX3Y, DDX46, DEFB124, DEFB131B, DEMA1, DENND2C, DENND2D, DEPP1, DGKK, DHRS2, DIO2, DIPK1C, DISP3, DKK4, DLC1, DLGAP2, DLGAP5, DMP1, DMRTA1, DMTF1, DMXL2, DNA2, DNAH2, DNAI3, DNAJB13, DNAJC15, DNAJC28, DNALI1, DOCK2, DOCK7, DOK2, DPEP1, DPPA4, DPT, DQX1, DRC1, DRD2, DRGX, DRICH1, DSC1, DSC3, DSEL, DSP, DUOX2, DUSP1, DUSP26, DUSP5, DUSP8, EBF1, EBI3, EBLN2, ECE2, ECHDC3, ECM1, EDN2, EFS, EGFLAM, EGR1, EGR2, EGR3, EID3, EIF3A, EIF5B, ELF3, ELF5, ELL2, ELN, EMCN, EN1, ENAM, ENTPD2, ENTPD3, EPAS1, EPCAM, EPCIP, EPDR1, EPHB1, EPHX2, EPRS1, EPX, ERAS, ERCC6L, EREG, ERG, ERICH2, ERP27, ERVFRD-1, ERVV-1, ESR1, ESR2, EVPL, EXO1, EXOC3L2, EYA2, F13B, F2, FADS6, FAM111B, FAM135B, FAM178B, FAM184A, FAM209A, FAM217A, FAM221A, FAM25C, FAM90A1, FAT4, FBXO47, FBXW10, FCGBP, FER1L5, FEZ1, FEZF2, FGD2, FGF12, FGF19, FGFBP3, FITM1, FKBP1B, FLG2, FLT3, FMO2, FMOD, FN1, FNDC7, FOLR1, FOLR2, FOS, FOSB, FOSL1, FOXD2, FOXD4L5, FOXG1, FOXJ1, FOXP2, FRG2C, FRMPD1, FRMPD2, FSIP2, FSTL1, FSTL4, FTH1, FTL, FXYD3, FXYD6, FXYD6-FXYD2, GAB3, GABARAPL1, GABBR2, GABRA2, GABRG2, GABRP, GABRQ, GADD45G, GAGE10, GAGE2A, GAL3ST2, GALNT13, GALNT8, GARIN5B, GAS2, GAS2L2, GAS7, GATA1, GATA3, GATA4, GATA6, GBP2, GBX1, GC, GCG, GCGR, GCNA, GCSAML, GDF15, GEM, GFRA3, GIMAP1, GIMAP8, GIP, GJA5, GJB2, GJB7, GJD4, GLA, GLRA3, GMPR, GNA14, GNG11, GNG2, GNGT2, GNLY, GNRH2, GNRHR, GOLGA6L4, GOLGA7B, GOLGA8A, GOLGA8B, GOLGA8K, GOLGA8N, GOLGA8S, GOLGA8T, GP6, GPA33, GPAT2, GPAT3, GPR143, GPR155, GPR156, GPR17, GPR173, GPR176, GPR18, GPR183, GPR26, GPR34, GPR37, GPR37L1, GPR4, GPR62, GPR65, GPR84, GPSM3, GPX3, GRAMD2B, GRB14, GRIA2, GRIK4, GRIN2C, GRK7, GRM5, GRM7, GRM8, GRXCR1, GSN, GSTT2, GUCY1B1, GXYLT2, GYPB, GZMA, GZMM, H1-3, H1-5, H2AC15, H2AC21, H2BC17, H2BC21, H3C13, H4C16, H4C3, H4C8, HAAO, HAO1, HAPLN1, HBB, HCK, HCN1, HCRTR1, HEBP2, HEPH, HEPHL1, HES1, HES2, HHATL, HHIPL1, HHIPL2, HHLA2, HIC1, HIGD1C, HK3, HKDC1, HLA-DOA, HLA-DOB, HLA-DQA1, HLA-DRB1, HLA-DRB4, HMGCR, HMOX1, HNRNPCL3, HOPX, HORMAD2, HOXC13, HOXD10, HOXD11, HOXD4, HPGD, HPN, HPR, HRCT1, HRH2, HRNR, HS3ST5, HS3ST6, HSD17B3, HSFX3, HSH2D, HSPA12A, HSPB2, HSPB9, HTATIP2, HTR1D, HTR2A, HTRA1, HTRA3, HTRA4, HUS1B, ID1, ID2, ID3, IDO2, IFI16, IFI27L2, IFI44L, IFT81, IGF2, IGFBP6, IGFN1, IGLL5, IGSF22, IGSF9B, IHH, IHO1, IKZF1, IL12RB1, IL13RA2, IL16, IL1A, IL1RN, IL21R, IL22RA1, IL23R, IL31RA, IL4, ILDR2, IMPG1, INKA2, INMT, INPP1, IQCF1, IQCF5, IREB2, IRF4, IRF6, IRX2, IRX5, ISG20, ITGAL, ITGAM, ITGAX, ITGB6, ITIH4, ITIH6, ITK, IZUMO3, JAKMIP1, JAKMIP2, JPH2, JSRP1, JUN, KBTBD11, KBTBD12, KCNAB3, KCNE4, KCNF1, KCNH6, KCNH7, KCNJ13, KCNJ8, KCNK1, KCNK13, KCNK3, KCNMB1, KCNMB2, KCNMB4, KCNN4, KCNQ3, KCNV1, KCP, KCTD14, KCTD8, KDF1, KDM5D, KEL, KHDC1L, KIAA0040, KIAA0319, KIF12, KIF19, KIF23, KL, KLF1, KLF4, KLF8, KLHDC7A, KLHL1, KLHL31, KLHL6, KLK10, KLK14, KLK6, KLRK1, KNG1, KNTC1, KRT10, KRT14, KRT15, KRT19, KRT5, KRT6B, KRT80, KRT81, KRT86, KYNU, L3MBTL3, LAMB4, LASP1NB, LBH, LCN12, LDB2, LDHAL6A, LDOC1, LEAP2, LEO1, LETM2, LGALS4, LGR6, LGSN, LHFPL4, LHX1, LIF, LIPJ, LMNTD1, LOC728392, LONRF2, LONRF3, LOXL1, LPCAT2, LPO, LRCH2, LRCOL1, LRRC43, LRRC61, LRRC66, LRRC71, LRRC8E, LRRD1, LRRIQ3, LRRN1, LRRTM1, LRRTM2, LSM3, LSMEM1, LSP1, LTB, LTF, LUC7L3, LUM, LUZP2, LUZP4, LY6G5C, LYG2, LYL1, LYLDT1, LYPD3, LYPD6B, LYZ, MAEL, MAFB, MAFF, MAGEA3, MAGEA4, MAGEC2, MAGEL2, MAL, MAL2, MALRD1, MAMLD1, MAP3K7CL, MAPK13, MAPK4, MARCHF11, MARCO, MATN3, MATN4, MCOLN3, ME3, MEDAG, MEF2C, MFAP5, MFRP, MFSD2B, MGAM2, MGAT4C, MID1, MIOX, MIP, MKRN2OS, MKX, MLC1, MLKL, MLNR, MLPH, MMP1, MMP12, MMP19, MMP28, MMP7, MORN2, MOSPD2, MPDZ, MPHOSPH9, MPP4, MPPED1, MPZ, MROH2A, MROH9, MS4A3, MS4A6A, MS4A7, MSH5, MSLN, MSR1, MT1E, MT1F, MT1HL1, MT2A, MTARC1, MTBP, MUC12, MUC3A, MXRA5, MYADML2, MYB, MYBPHL, MYEOV, MYH10, MYH13, MYH2, MYH3, MYL4, MYLIP, MYLK4, MYO16, MYO18B, MYO1G, MYO5C, MYOC, MYORG, MYOZ1, MYOZ3, MYRFL, MYT1, MYT1L, NAA16, NALCN, NAPSA, NAV2, NCAM1, NCF1, NCKAP1L, NDC80, NDUFS5, NEBL, NECAB1, NECTIN4, NEDD9, NEFL, NENF, NGF, NHERF4, NKAIN2, NKAPL, NKTR, NKX1-2, NKX3-1, NKX3-2, NKX6-2, NLGN1, NLRP12, NLRP13, NLRP14, NLRP4, NMNAT2, NMU, NNMT, NODAL, NOX5, NPNT, NPR2, NPR3, NPTX2, NPW, NPY5R, NQO1, NQO2, NR0B2, NR2E3, NR4A2, NR5A2, NRCAM, NRG3, NRIP3, NRK, NRXN3, NSUN7, NTM, NTN1, NTRK1, NTRK3, NUAK1, NUDT7, NUF2, NUP210L, NUTM1, NWD2, NXPH1, NXPH2, NYAP2, NYX, OCSTAMP, ODAD2, OGN, OLAH, OLFM1, OLR1, OMG, ONECUT1, ONECUT2, OPCML, OR2AE1, OR2B6, OR2L13, OR4F29, OR52B6, OR5AK2, ORM1, OSGIN1, OSR1, OSTF1, OTOA, OTOF, OTP, OTUD1, OTX1, OVCH2, OVOL2, OXTR, P2RX6, P2RY1, P2RY12, P2RY14, P2RY8, P4HA3, PABPC4L, PACRG, PADI6, PAH, PAK5, PANX2, PARD3B, PARP12, PARVG, PCDH10, PCDH18, PCED1B, PCNX2, PCSK1N, PDC, PDE10A, PDE1B, PDE1C, PDE4B, PDE4C, PDGFB, PDLIM1, PDLIM3, PEAK3, PEBP4, PEG10, PEX5L, PFKFB1, PGA4, PGM5, PHACTR3, PHF14, PHLDA1, PHLDA2, PHOX2A, PI15, PI16, PIGR, PIK3AP1, PIK3CG, PINLYP, PIPOX, PIWIL2, PKD1L2, PKHD1, PKIA, PKP1, PLA2G4D, PLA2G7, PLAC1, PLAC8, PLCB2, PLCH1, PLCL1, PLCXD3, PLD5, PLEKHA6, PLEKHA7, PLEKHG6, PLGLB1, PLK4, PLP1, PLPPR4, PLXNA2, PMP2, PNISR, PNLIPRP1, PNLIPRP3, PNMA8B, PNMT, PNN, PNPLA5, POF1B, POSTN, POTEG, POU3F1, POU3F3, POU4F1, POU5F1B, PPBP, PPFIA2, PPIAL4F, PPIC, PPIG, PPP1R14B, PPP1R15A, PPP1R16B, PPP2R2B, PPP2R2C, PPP3R2, PRDM6, PRDM9, PRELP, PRH2, PRICKLE2, PRKAA2, PRKAR2B, PRKCB, PROC, PROCR, PRPF39, PRR23A, PRR23B, PRR4, PRSS16, PRSS22, PRSS35, PRSS8, PRUNE2, PSD2, PSMC2, PSPN, PTCHD4, PTGDR2, PTGER1, PTH1R, PTPN13, PTPN22, PTPN3, PTPRE, PTPRN, PTPRN2, PTPRZ1, PTX4, PWWP3B, PXDN, PXN, QPCT, RAB33A, RAB41, RAB7B, RAB9B, RAG2, RANBP2, RAPGEF3, RAPGEF5, RARB, RARRES1, RASD1, RASD2, RASGRP3, RASGRP4, RASSF6, RBFOX1, RBFOX3, RBM11, RBM24, RBM25, RBP1, RBP5, REDIC1, RELN, REM2, RERGL, RETREG1, RFTN2, RGS20, RGS22, RGS4, RGS6, RHBDL2, RHBG, RHCG, RHEX, RHOD, RHOJ, RIMBP2, RIPPLY2, RIT2, RLBP1, RNF112, RNF144A, RNF217, RNF43, RORC, RPGR, RPH3A, RPL11, RPL14, RPL22L1, RPL23, RPL26, RPL31, RPL37, RPL39, RPRM, RPS11, RPS15A, RPS27, RPS27A, RPS27L, RRAD, RSPH10B2, RSPO3, RTL1, RTP1, RTP4, RUFY2, RXFP1, RXFP4, S100A2, S100A3, S100A5, S100A7, S100B, S1PR4, SAA1, SAA2-SAA4, SACK1F, SAG, SAMD12, SAMD3, SAMD5, SAMD9, SAT2, SAXO4, SAXO6, SBK2, SBK3, SBSN, SCAND3, SCAPER, SCG3, SCGB2A2, SCIMP, SCML4, SCNN1B, SCNN1G, SCRG1, SCRT1, SEC14L3, SEC31B, SEL1L2, SEL1L3, SELP, SELPLG, SEMA3E, SERPINA3, SERPINB3, SERPINB7, SERPINB8, SERPINB9, SERPINE1, SERPINE2, SERPINE3, SERTAD4, SETBP1, SFN, SFRP1, SFRP2, SFTPB, SGCD, SGCG, SGIP1, SGK1, SH2D1A, SH3GL2, SH3TC1, SHANK2, SHB, SHC1, SHISA6, SHISA8, SHISAL2A, SHPRH, SIGLEC11, SIGLEC14, SKIC3, SLC10A1, SLC12A3, SLC13A5, SLC14A2, SLC22A15, SLC22A2, SLC23A3, SLC25A20, SLC25A34, SLC25A47, SLC26A3, SLC26A4, SLC26A7, SLC2A5, SLC35F3, SLC35G6, SLC36A3, SLC36A4, SLC38A4, SLC38A8, SLC39A2, SLC4A10, SLC5A10, SLC6A13, SLC7A9, SLCO1A2, SLCO1C1, SLCO2B1, SLCO3A1, SLF1, SMAD9, SMC3, SMC6, SMG1, SMIM2, SMIM32, SMIM43, SMOX, SMPX, SMYD1, SNAP91, SNX19, SNX31, SOAT2, SORCS2, SORCS3, SOST, SOX10, SOX21, SOX5, SOX9, SP8, SPACA1, SPACDR, SPAG6, SPATA12, SPATA16, SPATA3, SPATA46, SPATA7, SPATC1, SPATC1L, SPATS1, SPATS2L, SPDL1, SPDYC, SPDYE5, SPEF1, SPEF2, SPHKAP, SPI1, SPINK4, SPINT1, SPMIP10, SPMIP3, SPMIP9, SPN, SPON2, SPP1, SPTA1, SPTSSB, SRP14, SRPX2, ST18, ST6GAL2, ST8SIA4, STAC, STAMBPL1, STAR, STARD13, STARD6, STK31, STPG3, STPG4, STX19, STYK1, SULF1, SULF2, SULT1C2, SULT2A1, SULT2B1, SV2B, SVOP, SYK, SYN1, SYN3, SYNDIG1L, SYNE1, SYNPR, SYPL2, SYT1, SYT10, SYT13, SYT14, SYT17, SYT4, TAC1, TAC3, TAF10, TAF7L, TAFA4, TAFA5, TAL1, TAS2R20, TAS2R3, TAS2R5, TBC1D26, TBC1D3B, TBC1D3H, TBC1D3K, TBC1D3L, TBL1Y, TBPL2, TBX18, TBX20, TBX21, TBX22, TBXAS1, TC2N, TCAF2, TCEAL8, TCERG1L, TCHH, TCIM, TCP11X2, TDRD9, TECRL, TEK, TEKT2, TENM4, TENT5C, TESPA1, TEX11, TEX13C, TEX29, TEX38, TEX48, TF, TFAP2B, TGFBI, TGM7, THBS1, THEM4, THOC2, TIMP1, TIMP3, TINAGL1, TINCR, TIPE2, TJP3, TLL2, TLR4, TLR6, TLX1, TLX2, TM4SF1, TMC1, TMCO4, TMEM106A, TMEM119, TMEM132C, TMEM132D, TMEM150B, TMEM154, TMEM176A, TMEM178A, TMEM179, TMEM196, TMEM232, TMEM236, TMEM238L, TMEM255A, TMEM86A, TMEM92, TMIGD3, TMPRSS15, TMPRSS3, TMPRSS7, TMSB10, TNFRSF10A, TNFRSF11A, TNFRSF25, TNFRSF8, TNFRSF9, TNFSF14, TNIP3, TNXB, TOMM7, TOP2A, TOPAZ1, TOX3, TP53I3, TPBGL, TPD52L1, TPRG1, TPSB2, TPTE, TRABD2A, TRABD2B, TRAF1, TRAF5, TRARG1, TRDN, TRIL, TRIM29, TRIM43, TRIM50, TRIM54, TRIM61, TRIM7, TRIML2, TRO, TRPA1, TRPC3, TRPC6, TRPM5, TSGA10IP, TSHR, TSPAN11, TSPAN16, TSPAN19, TSPAN2, TSPAN7, TSPOAP1, TSSK4, TSTD1, TTC34, TTC39A, TTC39C, TTLL10, TUBA3D, TUBA3E, TUBA4A, TWIST2, TXN, U2SURP, UBASH3A, UBASH3B, UBD, UBTFL1, UFL1, UGT1A10, UGT1A6, UGT1A7, UGT1A8, UGT1A9, UNC5D, UPF3B, UPK2, UPK3A, UPP1, USP26, USP51, UST, UTRN, VASH2, VAT1L, VEGFC, VGF, VGLL3, VILL, VIPR1, VIT, VNN2, VPREB3, VRTN, VTCN1, VWA2, VWA3A, VWDE, VWF, VXN, WDFY4, WDHD1, WDR38, WFDC1, WFDC5, WIPF3, WNT1, WNT11, WNT4, WNT6, WSCD1, WSCD2, WT1, XCR1, XYLT1, ZAN, ZAP70, ZBBX, ZBTB20, ZC2HC1B, ZC3H12D, ZC3H13, ZCCHC12, ZDBF2, ZFP14, ZFP42, ZIC1, ZIC2, ZIK1, ZIM2, ZMAT1, ZMAT4, ZNF141, ZNF154, ZNF181, ZNF182, ZNF253, ZNF257, ZNF285, ZNF354B, ZNF366, ZNF385B, ZNF404, ZNF418, ZNF426, ZNF469, ZNF493, ZNF502, ZNF506, ZNF512, ZNF536, ZNF555, ZNF560, ZNF614, ZNF615, ZNF624, ZNF638, ZNF660, ZNF671, ZNF700, ZNF732, ZNF737, ZNF763, ZNF785, ZNF823, ZNF84, ZNF841, ZNF878, ZP1, ZSCAN10, ZSCAN16, ZSCAN23
Column: 41598_2021_2454_MOESM2_ESM.xlsx-A2780_ST09_DEGs_pvalue-A2780
Caption: Supplementary Tables

Genes (821): ABCA1, ACAP2, ACE2, ACKR4, ACSL4, ADAMTS6, ADD3, ADGRL2, ADH6, AFF4, AGTPBP1, AHCTF1, AHR, AKAP11, AKAP5, AKAP9, ALKBH8, ANGPT1, ANGPTL7, ANK3, ANKIB1, ANKRD18A, ANKRD26, ANKRD50, ANLN, ANXA1, APC, APELA, APOOL, ARFGEF1, ARG1, ARHGAP11A, ARHGAP12, ARHGAP18, ARHGAP21, ARHGAP29, ARHGAP5, ARHGEF12, ARID2, ARID4A, ARID4B, ARRDC3, ASCC3, ASPM, ATAD2, ATAD5, ATF7IP, ATG2B, ATM, ATOSA, ATP11B, ATP11C, ATP13A3, ATP2B1, ATRX, B3GNT5, BACH1, BBS10, BBX, BCLAF1, BCLAF3, BDP1, BIRC2, BIRC3, BLM, BLOC1S6, BLZF1, BOD1L1, BRCA2, BRIP1, BROX, BTAF1, C18orf54, C1GALT1, CALD1, CAMSAP2, CAND1, CAPN7, CAPRIN2, CAPS2, CASP8AP2, CCAR1, CCDC112, CCDC121, CCDC14, CCDC15, CCDC150, CCDC152, CCDC160, CCDC186, CCDC39, CCDC82, CCDC88A, CCNE2, CCNG1, CCNT2, CCP110, CCPG1, CCR3, CCSAP, CCSER2, CD160, CD2AP, CD302, CD36, CDC27, CDC5L, CDKL5, CENPC, CENPE, CENPK, CENPQ, CENPU, CEP152, CEP170, CEP192, CEP290, CEP350, CEP57, CEP97, CFAP97, CHD1, CHD9, CHM, CHML, CHORDC1, CHUK, CIP2A, CKAP2L, CLDN20, CLDN22, CLIP1, CLK1, CLK4, CLOCK, CLTC, CNTRL, COG6, COL11A1, COPB1, COPS2, CPAP, CPD, CPEB4, CPLANE1, CRBN, CRYBG3, CRYGS, CTAGE1, CTAGE4, CTNNAL1, CUL2, CUL4B, CWC22, CYP1B1, CYP3A5, DAAM1, DCLRE1A, DCP2, DCUN1D4, DDIAS, DDX18, DDX21, DDX46, DDX52, DDX60, DEFB107B, DEFB131B, DEK, DENND4A, DENND4C, DEPDC1, DEPDC7, DHX29, DHX36, DIAPH3, DICER1, DIS3, DLGAP5, DLL1, DMXL2, DNAJB14, DNAJC10, DNAJC13, DNAJC2, DNTTIP2, DOCK11, DOCK7, DOP1A, DSC2, DST, DYNC2H1, DYNLT2, DZIP3, ECT2, EDEM3, EDRF1, EFR3A, EIF3E, EIF5B, ELMOD2, ENPP4, EPM2AIP1, EPRS1, ERBIN, ERCC6L, ERGIC2, ERI2, ESF1, ETAA1, EXOC1, EXOC5, FAM133B, FAM135A, FAM13B, FAM161A, FAM171B, FAM76B, FAM91A1, FAN1, FANCB, FANCM, FAR1, FAT4, FBXL3, FBXO30, FBXW7, FGL1, FIGN, FKTN, FLRT3, FMR1, FNBP1L, FOXC2, FOXN2, FREM2, FRMD6, FRS2, FRYL, FSD1L, FSIP2, FXR1, G2E3, GALNT1, GASK1B, GCC2, GCNT4, GCSAM, GEN1, GIN1, GLIPR1, GLMN, GLYATL3, GNA13, GOLGB1, GORAB, GPAM, GPATCH11, GPBP1, GPR141, GRAMD1C, GXYLT1, HAUS3, HAUS6, HCFC2, HDX, HEATR5B, HECTD1, HECTD2, HELLS, HIF1A, HIPK3, HIVEP1, HIVEP2, HLTF, HMMR, HNF4G, HOOK1, HSD17B13, HSP90AA1, HSP90B1, HSPH1, IBTK, ICE1, IDE, IFI16, IFIT2, IFT80, IGF2BP3, IGSF10, IL7, INTU, IPO7, IQGAP1, IQGAP2, ITGAV, ITSN2, JRKL, KANSL1L, KAT6A, KBTBD8, KCNH1, KCNT2, KCNV2, KDM3A, KDM5A, KDM7A, KIF14, KIF18A, KIF20B, KIF23, KIF3A, KIF5B, KITLG, KLF5, KLHL28, KLHL4, KLHL41, KLHL9, KNL1, KNTC1, KPNA3, KPNA5, KRAS, KRIT1, KRR1, KTN1, LACC1, LARP4, LCA5, LDHAL6A, LGSN, LIFR, LIG4, LIN28B, LIN54, LMAN1, LPAR6, LRIF1, LRPPRC, LRRC19, LRRC39, LRRC40, LRRC58, LRRC70, LRRCC1, LRRN3, LTN1, LYSMD3, MACF1, MANEA, MAP1B, MAP3K1, MAP3K2, MAP4K3, MAP4K5, MAP9, MAPK6, MBNL1, MBNL2, MCM8, MED13, METTL14, MFN1, MGA, MIB1, MICU3, MIER1, MIER3, MINDY2, MIS18BP1, MNS1, MOB1B, MON2, MOSPD2, MPDZ, MPHOSPH10, MPHOSPH9, MRE11, MSANTD4, MTBP, MTF2, MTMR6, MTX3, MYCBP2, MYNN, MYO6, MYSM1, N4BP2, N4BP2L2, NAA15, NAA25, NAALAD2, NBN, NCAPG, NCKAP1, NCOA7, NCOR1, NEDD1, NEDD4, NEK7, NFAT5, NFE2L2, NHS, NIPBL, NKTR, NMD3, NOC3L, NOL11, NOL8, NPAT, NR1D2, NRCAM, NRG4, NRIP1, NUF2, NUFIP2, OBI1, ODR4, OFD1, OPA1, ORC3, OSBPL8, OTUD4, OTUD6B, P2RY12, PALS1, PAN3, PAPLN, PAQR3, PAXBP1, PBRM1, PCM1, PDS5B, PEX1, PGAP1, PHF14, PHF3, PHF6, PHIP, PIK3C2A, PIK3CA, PIK3R1, PJA2, PKD2L2, PKN2, PLAG1, PLCB4, PLEKHA8, PLGLB1, PLIN1, PLK4, PLS3, PMCH, POLI, POLK, POLN, POLR1F, POSTN, POT1, PPARGC1A, PPAT, PPIG, PPIL4, PPIP5K2, PPP1R12A, PPP1R9A, PPP4R2, PPWD1, PREPL, PREX2, PRKAA1, PRKAA2, PRKACB, PRKD3, PRP4K, PRPF39, PRPF40A, PRRC2C, PRTG, PSME4, PTAR1, PTPN12, PTPN13, PTPN4, PTPRD, PTPRZ1, PUS7L, PWWP3B, PYROXD1, QSER1, RAB11FIP2, RAB8B, RAD18, RAD21, RAD50, RAD51AP1, RAI14, RANBP2, RANBP3L, RANBP6, RAPGEF2, RAPGEF6, RASSF8, RB1CC1, RBAK, RBBP8, RBM25, RBM26, RBM27, RC3H1, RDX, RECQL, REL, REST, RFC1, RFX7, RGPD3, RGPD4, RGPD5, RGPD8, RICTOR, RIF1, RIGI, RIOK2, RLF, RMI1, RND3, RNF19A, RNF6, RNPC3, RO60, ROCK1, ROCK2, RPAP2, RPGR, RRM2B, RUFY2, SAMD9, SASS6, SATL1, SCAF11, SCYL2, SDAD1, SEC62, SECISBP2L, SEL1L, SEMA3C, SENP6, SESN3, SETD2, SETX, SF3B1, SGO2, SHLD2, SHPRH, SHTN1, SKIC3, SKIL, SLC25A27, SLC25A36, SLC26A2, SLC35A3, SLC38A2, SLC39A10, SLC40A1, SLC46A2, SLC4A7, SLCO1A2, SLF1, SLFN12, SLK, SLMAP, SMARCA1, SMARCA5, SMARCAD1, SMC2, SMC3, SMC4, SMC5, SMC6, SMCHD1, SMG1, SNAPC1, SNX10, SNX13, SOCS4, SOS2, SP3, SP4, SPAG9, SPARCL1, SPDL1, SPDYA, SPOPL, SRBD1, SREK1, SREK1IP1, SRFBP1, SRP72, SRSF11, SSB, SSX2IP, STAG2, STEAP2, STIL, STK26, STK38L, STRN, STX19, STXBP3, SUCO, SYCP2L, SYTL2, TAB3, TAF1D, TAF2, TAOK1, TASOR2, TAX1BP1, TBC1D23, TBK1, TBL1XR1, TC2N, TCF12, TEAD1, TENT5A, TET2, TGM3, THAP5, THAP6, THAP9, THOC1, THOC2, THUMPD1, TIA1, TLR4, TMF1, TMTC3, TMX3, TNPO1, TNRC6A, TOGARAM1, TOP1, TOP2A, TOP2B, TOPBP1, TPP2, TPR, TRAPPC8, TRIM23, TRIM33, TRIP12, TRIQK, TRMT10A, TRMT13, TRPM7, TTC14, TTC21B, TTK, TTLL7, TTPA, TUG1, TWF1, TXK, TXNDC16, U2SURP, UACA, UBA6, UBE3A, UBR3, UBR5, UBXN4, UFL1, UPF2, USF3, USO1, USP1, USP15, USP16, USP24, USP25, USP33, USP34, USP37, USP44, USP45, USP47, USP53, USP8, USP9X, USPL1, UTP20, UTRN, VCAN, VCPIP1, VIRMA, VN1R1, VNN1, VPS13A, VPS13C, VPS26A, VPS50, VPS54, WAPL, WASHC4, WBP4, WDFY3, WDHD1, WDR35, WDR36, WDR75, WNK3, WRN, WWC2, XPO1, XPO4, XRN1, YES1, YOD1, YTHDC2, YTHDF3, ZBED6, ZBED8, ZBTB1, ZBTB10, ZBTB20, ZBTB33, ZBTB38, ZBTB41, ZBTB6, ZC2HC1A, ZC3H12C, ZC3H13, ZC3H15, ZDBF2, ZDHHC17, ZDHHC21, ZFC3H1, ZFP1, ZFP30, ZFP37, ZFR, ZFYVE16, ZKSCAN8, ZMAT1, ZMYM2, ZMYM6, ZNF10, ZNF112, ZNF117, ZNF136, ZNF14, ZNF146, ZNF148, ZNF181, ZNF182, ZNF189, ZNF224, ZNF225, ZNF233, ZNF25, ZNF260, ZNF267, ZNF281, ZNF292, ZNF300, ZNF302, ZNF322, ZNF326, ZNF334, ZNF33A, ZNF345, ZNF347, ZNF354A, ZNF354B, ZNF420, ZNF430, ZNF432, ZNF439, ZNF440, ZNF441, ZNF442, ZNF443, ZNF449, ZNF451, ZNF468, ZNF471, ZNF484, ZNF502, ZNF507, ZNF518A, ZNF571, ZNF572, ZNF594, ZNF614, ZNF615, ZNF624, ZNF638, ZNF644, ZNF654, ZNF660, ZNF678, ZNF709, ZNF711, ZNF770, ZNF780B, ZNF791, ZNF799, ZNF800, ZNF816, ZNF84, ZNF845, ZNF888, ZNF92, ZRANB2, ZSCAN12, ZSCAN23, ZUP1, ZWILCH, ZZZ3
Column: 41598_2021_2454_MOESM2_ESM.xlsx-PA1_genelist_reverted_to_normal-PA1_upregulated
Caption: Supplementary Tables

Genes (671): ABCD1, ABHD17A, ACD, ACE, ACR, ADAT3, ADGRB1, ADORA1, ADRA2C, ADRM1, AEBP1, AGAP3, AGBL5, AGRN, AKT1S1, ALDH3A1, ALDOA, ALDOC, ALKBH4, ALPL, ANKRD13B, AP2A1, APBA3, APCDD1, AQP5, ARAF, ARFGAP1, ARHGAP33, ARHGDIA, ARHGDIB, ARMC5, ARRB2, ASPNAT, ASS1, ATN1, ATP13A1, ATP13A2, ATP1A3, ATP4A, ATP6V0C, AVP, AVPR2, B3GALT4, B4GALT2, BAIAP2L2, BARX1, BATF2, BCAM, BCAR1, BCKDHA, BCL9L, BICRA, BOP1, BORCS6, BRAT1, BRSK1, BRSK2, BTBD2, C19orf84, C1QL1, CA11, CACNG7, CALM3, CAMTA2, CAPN1, CARM1, CASKIN2, CAT, CBARP, CBFA2T3, CBX4, CCDC106, CCDC33, CCDC63, CCDC71L, CCDC85B, CCDC9, CCDC97, CCNK, CCR10, CD22, CD248, CD320, CD7, CDC25B, CDC34, CDC42EP1, CDC42EP2, CDIPT, CDK18, CDK5R2, CDT1, CEBPA, CEBPB, CEND1, CERCAM, CHAC1, CHERP, CHPF, CHST12, CHST13, CHST4, CHST8, CILP2, CITED4, CIZ1, CKB, CLASRP, CLEC12A, CLPP, CLPTM1, CLU, CLUH, CNOT3, CNPPD1, CNTFR, COL26A1, CORO7, CPLX1, CPTP, CREB3L1, CRIP2, CRTC1, CRTC2, CSNK1E, CTBP1, CTXN1, CUTA, CXXC1, CYBC1, CYP2S1, DBP, DBX1, DCAF15, DCAF4L1, DEAF1, DEFB124, DEGS2, DES, DHRS3, DISP3, DLG4, DLK2, DLX2, DLX3, DLX5, DLX6, DMWD, DNAJC4, DOHH, DRAXIN, DRD4, DTX1, DTX2, DUS1L, DUS3L, DVL1, ECSIT, EDARADD, EEF1A2, EEF2, EFNA2, EFNB1, EGLN2, EGR1, EGR2, EGR4, EHMT2, ELFN1, ELN, ELOF1, EMC10, ENHO, ENTREP3, EPHA2, EPHB3, EPN1, EPOP, ERF, ESPN, ETV2, ETV7, EVI5L, EXD3, EXOC3L2, FAAP100, FAM110A, FAM163B, FAM171A2, FAM174C, FAM181B, FAM234A, FAM3A, FAM89B, FARSA, FBRS, FBRSL1, FBXL16, FBXL19, FBXO44, FBXW5, FCGRT, FCHO1, FGFR1, FGFR4, FHOD1, FIBCD1, FKBP10, FKBP8, FMNL1, FN3K, FNDC10, FOS, FOSB, FOSL1, FOXD1, FOXD3, FOXH1, FOXL2, FOXO6, FOXP4, FRS3, FSTL3, FZD8, G6PD, GAA, GAL3ST1, GALR3, GARIN2, GAS2L1, GATA3, GBX1, GBX2, GCSAML, GDAP1L1, GDF1, GET4, GGN, GLIS1, GLIS2, GLTPD2, GMIP, GNG13, GPN2, GPR137, GPR27, GPR4, GPX1, GRAMD1A, GRIN1, GRIN2A, GRIN2D, GRM2, GTF2F1, GTPBP3, GTPBP6, GYS1, HCN2, HCRT, HES3, HES5, HGF, HNRNPUL1, HOXC4, HOXC6, HOXD9, HRAS, HSD17B1, HSD17B8, HSF1, HSPB6, HYAL2, HYAL3, ID3, IER2, IFITM10, IFITM2, IFITM3, IFRD2, IGFBP2, IGFBP4, IL17REL, IRF2BP1, IRX3, ITGB4, ITM2C, ITPK1, JUNB, JUND, JUP, KANTR, KATNB1, KCNG1, KCNJ18, KCTD17, KIF24, KIF26A, KLC2, KLF4, KLHL26, KLHL8, KMT5C, LDLRAD2, LGALS3BP, LHPP, LHX5, LIMK1, LIMS2, LMO1, LMTK3, LONP1, LOXL1, LPAR2, LRFN3, LRFN4, LRP5, LRRC14B, LRRC73, LSR, LTBP4, LY6E, MAB21L1, MADCAM1, MAF1, MAP1S, MAP2K7, MAP3K10, MAP3K11, MAP7D1, MAPK3, MAPK7, MAPK8IP1, MARK4, MATK, MBD3, MCF2L, MCM7, MCRIP1, MED16, MEF2B, MEIS3, MEN1, MEX3D, MFSD12, MGRN1, MIB2, MIDN, MIER2, MLST8, MMP10, MMP17, MOGS, MPST, MRPL43, MRPS2, MTA1, MTFP1, MUC1, MUC2, MUC3A, MVD, MYPOP, NALF2, NCK2, NCLN, NCOR2, NDUFS7, NELFA, NFIC, NHERF2, NKX6-1, NLRX1, NME4, NOC4L, NOS3, NOTCH1, NPRL3, NR2F6, NRGN, NRTN, NRXN2, NSD1, NT5DC2, NUDT18, NYAP1, OBSL1, OGFR, OGG1, OLFM3, ORAI1, OTUD5, PAGR1, PAK4, PARD6A, PC, PCBP1, PCDH1, PCOLCE2, PCSK1N, PES1, PEX14, PFKL, PFKP, PGAP6, PHETA1, PHLDA1, PID1, PIK3R2, PITPNM1, PITX1, PKN1, PLCD3, PLD3, PLEKHA4, PLEKHF1, PLEKHH3, PLEKHN1, PLK1, PLOD1, PLPPR2, PLPPR3, PML, PNPLA2, PNPLA6, POLD1, POLD2, POLR2A, POLR2E, POLRMT, POTEE, POTEF, POTEI, POTEJ, POTEM, PPP1R13L, PPP1R1A, PPP1R37, PQBP1, PRB3, PRICKLE3, PRKCG, PRMT1, PRR12, PRR36, PRR7, PRRT1, PRSS33, PRSS41, PRSS8, PRTN3, PSAPL1, PTDSS2, PTGES2, PTMS, PZP, QRFP, RAB11B, RABAC1, RAD23A, RARA, RASD1, RASL10B, RBCK1, RBM38, RBM42, RBPMS, RBPMS2, RCOR2, REPIN1, RERE, REXO1, RFNG, RIN3, RNF112, RNF157, RNF183, RNF187, RNF208, RNF26, RPL8, RPP25, RPRM, RPS6KA4, RPUSD1, RTL8A, RTL8B, RTL8C, RTN4, RTN4RL2, RUNDC3A, RUVBL2, SAMD1, SAP25, SARDH, SASH3, SBK2, SCAF1, SCAP, SCARF2, SCRIB, SDF4, SELPLG, SEMA4B, SEMA6B, SEZ6L2, SF3A1, SF3A2, SFN, SFRP2, SGTA, SH2B1, SH2B2, SH3BP1, SH3GL1, SHARPIN, SHD, SHF, SHKBP1, SIPA1, SIRT6, SIX3, SIX5, SKOR1, SLC16A3, SLC1A5, SLC25A1, SLC25A22, SLC25A6, SLC29A1, SLC2A4RG, SLC33A2, SLC35C1, SLC39A3, SLC43A2, SLC52A2, SLC5A2, SLC66A2, SLC7A8, SLC8A2, SMARCB1, SMIM22, SMIM32, SMTNL2, SNAPC2, SNCB, SOCS1, SOD3, SORBS3, SOX12, SOX18, SOX3, SPHK2, SPINDOC, SPNS1, SPNS2, SPPL2B, SRMS, SRRM5, SSC5D, SSNA1, ST6GALNAC4, ST6GALNAC6, STARD3, STARD6, STC2, SUFU, SUPT5H, SUSD2, SYDE1, SYK, TAF1C, TAF6, TAFA5, TBC1D10B, TBC1D17, TBKBP1, TBL3, TBX6, TCEA2, TCF7L1, TESK1, TEX36, TGFB1, TIGD5, TJP3, TLCD3B, TLX3, TMEM109, TMEM11, TMEM114, TMEM121, TMEM132A, TMEM145, TMEM161A, TMEM222, TMEM240, TMEM250, TMEM259, TMEM278, TMEM82, TMUB1, TNFRSF8, TNK2, TOX2, TPRN, TRABD2B, TRAPPC12, TRIM11, TRIR, TRPV4, TSSK6, TTC34, TTLL12, TTYH3, TUBB2A, TUBB2B, TUBB3, TUBB4A, TUBG1, TUFM, TWF2, TYSND1, UBALD1, UBXN6, USF2, USH1G, UTF1, UTS2R, VASN, VGF, VMO1, VRTN, VWA1, WBP2, WDR13, WDR24, WFIKKN1, WFS1, WNK2, WNT1, WNT6, WSCD2, ZBTB45, ZBTB7C, ZDHHC8, ZFPL1, ZFPM1, ZNF205, ZNF213, ZNF219, ZNF286A, ZNF296, ZNF358, ZNF414, ZNF428, ZNF444, ZNF467, ZNF513, ZNF575, ZNF579, ZNF580, ZNF598, ZNF628, ZNF653, ZNF775, ZNF777, ZNF787, ZNF865, ZNHIT2, ZSCAN10, ZYX
Column: 41598_2021_2454_MOESM2_ESM.xlsx-PA1_genelist_reverted_to_normal-PA1_Downregulated
Caption: Supplementary Tables

Genes (71): AEBP1, AGR2, ALDH3B2, ANKRD28, ANKRD30A, BGN, C19orf33, C1QTNF5, C6orf163, COL10A1, CRMP1, CST7, CTHRC1, CXXC4, CXXC5, CYB5A, DNAH2, DPYSL2, DPYSL3, DPYSL4, EBLN2, GAMT, GATA3, GDF11, HMGA2, HS3ST5, IFI44, ITGB6, KDM2A, KIAA0040, KMT2A, KRT81, KRT86, LIG1, LIG3, LIG4, LSS, LUM, MKI67, MLPH, MTR, MXRA5, NBEAL2, NCOA7, NLRP14, OMG, OXR1, PM20D2, PRR4, PSME1, PSME2, PSME3, PSME4, RHBG, S100A4, S100A5, S100A6, S100A7, S100A8, SLC30A10, SLC30A8, SLC30A9, SPINT1, TBC1D24, TBC1D3K, TET1, TEX48, TFAP2B, TLDC2, TMEM119, UBTFL1
Column: 41598_2021_2454_MOESM2_ESM.xlsx-A2780_genelist_reverted_to_norm-A2780_Downregulated
Caption: Supplementary Tables

Genes (98): ADAM23, ADAMTSL2, ALOXE3, ANXA2, AREG, ARHGAP31, C11orf96, C7, CALB2, CALCA, CALCB, CALML5, CCL5, CCRL2, CFAP47, CHRNA9, CHST15, COL24A1, CPA4, CPB1, CSMD2, CXCL2, CXCR4, CYP4F11, DCC, DGKK, DHRS2, DUSP8, ECM1, EGR1, EGR2, EGR3, EID3, FGF19, FOS, FOSB, FOSL1, FOXG1, FOXJ1, FSTL4, GCG, GDF15, GPX3, GRM8, HES2, HMOX1, ITGAM, ITGAX, JUN, KCNK13, KCNQ3, KLF4, KLK10, KRT14, LHX1, MMP1, MPZ, MYBPHL, MYT1L, NALCN, NPR2, NR4A2, NSUN7, OPCML, OTOF, PDLIM3, PPIC, PRUNE2, PTPRN, PTPRN2, RAPGEF3, RARB, RHCG, RNF144A, S100A2, S100A3, S100A5, SERPINA3, SERPINB8, SERPINE1, SERPINE2, SLC14A2, SORCS2, SORCS3, SPP1, ST18, SYT17, TAFA4, TLR6, TMC1, TNFRSF9, TRIM54, TRIML2, TUBA4A, VGF, VPREB3, VWF, ZCCHC12
Column: 41598_2021_2454_MOESM2_ESM.xlsx-A2780_genelist_reverted_to_norm-A2780_Upregulated
Caption: Supplementary Tables

Paper: PMC8626492
